Paper: PMC9553628
Gene lists read by software from the paper's tables and supplementary files (Rummagene). Names were converted to human gene symbols, whatever the organism studied; row order is not kept.

Column: 10973_2022_Article_11655.nxml--Abbreviation
Caption: this study. The dimension division of unsafe behaviour pan-scene data is shown in Table **1**  Dimension division of unsafe behaviour pan-scene dataTLBIUABABTPCRL
Genes (5): PC, TBXT, CACNA1A, RELN, BTN1A1
